Paper: PMC11407777
Source: Rummagene, which extracts columns of genes from supplementary tables. Genes are given as human symbols even where the study used another organism, and not in the table's order.

Column: hep-80-901-s001.pdf-15-Symbol
Genes (44): CREBL2 ACAT1 AGPAT3 ACLY ANXA6 ELOVL6 AGPAT2 LPIN2 INSIG1 GPAM DGAT2 GPAT2 PPARG PLPP1 RPS6KA2 DGAT1 CREB1 FADS2 FASN ELOVL3 ACAT2 ANXA5 PLPP3 ACACA ELOVL2 LCAT GALNT7 HMGB1 MTOR ACACB ANXA2 NCEH1 INSIG2 AGPAT1 GNPAT ELOVL5 AGPS B4GALT5 RHEB AGPAT5 FADS1 CREB3L3 MLXIPL RPS6KA1

Column: hep-80-901-s001.pdf-16-SCD
Genes (41): CD36 AKT2 SERBP1 FXR2 FAT1 ABHD12 LDLR FABP6 APOB FXR1 ABHD5 AQP7 NR1H3 RXRB SCD5 RXRA CNR1 EGFR FABP1 SREBF1 ATG5 NR1H4 ARFGAP1 NR5A2 SPTLC1 RXRG APOE AQP4 AHR ATG7 ABCA1 AKT1 ACTB SLC27A2 UGCG TSC1 ABHD6 FABP7 SLC27A5 TSC2 NR1I2

Column: hep-80-901-s001.pdf-17-CAV2
Genes (44): DNAAF1 DYNC1H1 SEC22B DYNLL2 DYNLL1 RAB11A PLIN1 RAB5A FLOT1 PDIA3 PNPLA2 DYNC1I1 PRKD1 DNAH3 NAPA PLIN4 MAP1LC3B ERP29 SEC22C DST PLD1 FITM2 RAB7A PNPLA3 RAB35 ERLIN2 KIF1A PLIN5 NSF SNAP23 LPL LIPE HILPDA SEC22A ERLIN1 PLIN2 CIDEB RAB32 PLIN3 RAB18 MGLL FITM1 CIDEC DYNC2H1

Column: hep-80-901-s001.pdf-18-SNCA
Genes (33): VAMP4 EIF2B1 ARG1 CCR2 CXCL6 CXCL14 TUBB CCL2 CTSD CXCL2 CRP SNCG VAMP3 CXCL9 EIF2S1 EIF2AK3 ARG2 CEBPA USP20 CXCL3 TUBB2A EIF2AK2 CXCL13 VIM CXCL1 VAMP2 HIF1A CTSS USP33 VTI1B STX5 EIF2S3 CXCL10

Column: hep-80-901-s001.pdf-19-IL12A
Genes (27): MAPK1 NFKB1 IL6 NOS2 PEBP1 JAK3 PRKAB1 PRKAA2 IL17A PRKAG2 MAPK9 JAK2 IL1A PRKAG1 MAPK8 PRKACA IL32 PRDX6 MAPK10 IL18 PRKAG3 PRKAA1 CXCL8 MAP2K2 JAK1 PRKD1 PRKAB2

Column: hep-80-901-s001.pdf-20-PTGER2
Genes (30): TNF SOCS2 STAT5B TGFBR2 FOXO1 TNFAIP8 ROCK2 STAT5A SERPINE1 TLR4 ENO1 SOCS1 UCP2 STAT3 ANGPTL4 UBXN4 RHOA VCAN SERPINE2 RHOB TGFB1 STAT4 CES1 TGFB2 STIP1 TNFAIP2 SOCS3 ENO3 STAT1 ROCK1

Column: hep-80-901-s001.pdf-21-HNF4A
Genes (34): COL4A6 ACSL3 CAT GLUD1 PGAM1 CPT2 SLC2A10 FOXA2 SLC2A1 GLUD2 GGT1 PKLR PPARD CLIC6 CLIC1 CLIC4 ASCL1 MTTP SOD2 FAF2 FGF21 IRS1 ACSL4 CPT1A FOXA1 ACSL1 PPARA TUFM COL4A4 IRS2 TXNIP ACSL6 SLC2A5 DERL1

Column: hep-80-901-s001.pdf-22-GPT
Genes (10): TIMP1 TXN GSTA1 LDHA LAMA1 LAMC1 KRT18 KRT8 TXN2 LAMB1
